Paper: PMC12781537 (part 1 of 3)
Source: Rummagene, which extracts columns of genes from supplementary tables. Genes are given as human symbols even where the study used another organism, and not in the table's order.

Column: 12885_2025_15272_MOESM3_ESM.xlsx-Supplemental_Table_1-BCL2_family_members
Genes (23): BCL2L2 BAD BIK BCL2A1 BCL2L1 MNT HRK BBC3 BID BMF BNIP2 PMAIP1 BCL2L14 BECN1 BOK BCL2L15 BCL2L11 BAX BCL2 MCL1 BCL2L13 BAK1 BCAP31

Column: 12885_2025_15272_MOESM3_ESM.xlsx-Supplemental_Table_1-2207_genes_selected_by_expression___metabolism_filter
Genes (2206): LSM5 GDPD3 POLR3D ALOX15 ELOVL5 DPEP3 PIGK MTMR9 PRKCA NUDT1 THOC6 GPD2 POLR3F ABO PDE4D ATP6V0A2 ACADSB MCAT UBB PIGA ME1 CSNK2B INSIG1 AGK NOTCH4 GALNT7 SPCS3 UTP6 GSS ADAMTSL4 CCNC EIF4G1 OSBP PIK3CA SMG8 NAT10 DUT PIK3R1 ENTPD7 PIK3R4 CERS2 UQCRC2 DPAGT1 DBH ME2 RPL37A LYVE1 EHMT1 TCN1 GMPR2 ZMPSTE24 BDH1 ETF1 NUCLEOLIN NCBP1 RPL27A UTP18 UGCG OPLAH ATP6V1H NCOA2 ADI1 FMO5 MUC16 CES2 NUDT7 WDR77 IDS CYP19A1 LSM4 OLAH PRKAR2A OSBPL1A PARP6 CYP27A1 TFIP11 SMAD4 XYLT2 CYP11A1 PRKAA1 SPHK2 FMO4 NDUFA10 STAB2 CYP1A1 DGUOK SLBP POLR3K GUCY2F PGM1 MYO5A PLEKHA6 IVD VDR PDHX CYCS TTF1 SCAP ACP5 FTSJ1 NUP133 PDSS1 SLC19A1 MBOAT2 GYG1 SKIC3 SF3A2 PHKB PANK4 SNRPB MOCS1 IP6K2 NAMPT AGRN ESRRA ADCY1 USP39 SYNJ2 FH ENTPD5 SGSH RPS27L MLST8 PARN NUDT15 APOBEC3C MVD MOGS PI4K2A PYGL RPS4X ARSD BCKDK PFAS POLR2I SLC3A2 PNMT GTF2F1 RPL24 MAOA ACSBG2 LDHC GEMIN2 PPA1 FAH ALDH3B1 NDUFS2 SRM NRF1 ARSA UROS LIAS ALDH3B2 TRDMT1 GSR PSMD4 RRAGD ACSL1 PSMD2 NDUFA3 PSMB8 INHBC NAGA PCTP SART1 SLC7A5 CYP2J2 CKMT2 PFKP HDC OSBPL3 ENO3 AOC3 NT5E NUP93 ARNT2 GNB2 PSAT1 CHST1 SLC44A4 CYP2C9 HPGD SIN3B POLDIP3 ARSJ U2SURP ALDH1L1 ICMT UGT8 SLC16A1 GCAT PAN2 SRSF3 COX7C PPAT CACNB3 ACLY PKLR AK5 UQCR10 SNRNP27 VDAC1 GAR1 PRDX1 TRA2B TYW2 CDA NANS ACE2 OGDHL RPS5 PRPF3 ADAMTS6 ODC1 PSMA1 MAN2A2 SARDH ECHDC1 FECH CS OAZ1 ENTPD4 DOT1L CDS1 RETSAT CPE FUT7 TAS2R13 IDH3B CSPG4 CIDEC ACAT2 CEL ERCC3 PSMD7 SMG7 NXT1 NR1H3 PPP1CC ADCY6 THSD7A HNRNPUL1 PDE6G SLC25A13 UBE2I SOAT2 ABCA6 B3GNT3 MNAT1 EXTL3 GYG2 INPP5J FOXO4 ALDH9A1 AKR1C2 PGAM1 DUOX2 COX6B1 CYP2A6 PLD2 B3GAT1 GNB3 GNAQ NUP188 RRM1 GCLM ALPP NR1H2 SCO2 GCNT4 BPGM DECR2 CPS1 CHD9 FAAH ADAT1 PHYH EXOSC7 SCP2 INPP5F MAGOHB PRKG2 SRSF7 RPL3 POLD3 TCIRG1 SLC6A12 PIGV ATP6V0B NCAN HEXA RAB14 GBE1 ADSL NOS2 GSTA4 NOP10 LIPC PTDSS1 PFKFB3 ABCC2 GNA15 GAL3ST1 GRM1 CPA3 HS3ST1 HMGCR HMGCL PSME4 DOLK PECR ACSL6 PDE9A SMG6 CEPT1 RCL1 PSMC5 GMPR GALNT12 CERS6 PSMB7 CTSZ ADAMTS7 GSTZ1 PTPN13 MED16 SPHK1 PDE4B RRAGC RPS8 NOS3 AGPAT4 LAMTOR3 OGT GALNT8 CHST11 GAD1 ADAMTS5 CYP2F1 GLO1 MAOB CHIT1 OXSM CA1 SMPD2 HAL IMPDH1 PNPO ACO1 ADORA2B HPSE2 DCN ALDOA B3GALT2 SPTLC2 STXBP1 RPL34 RFK SLC25A16 RPL32 SLC35A1 HNRNPA2B1 B4GALT5 PDE4A MAN1A1 DHODH PDE2A OSBPL8 B3GALT1 CA3 GCK CBR4 PIGF AGXT GSTO1 NIP7 GPX7 PDE11A PDE6H ACOX3 CYP7B1 ADCY9 LRP1 GPD1L SPTLC1 OSBPL10 MPDU1 DGKA ENPEP APOM MYRIP FNTA PIAS4 POLR1D NDUFA7 PIK3CD RPL35A DBI AGPS ACSM3 GNG12 GNPDA1 ACADM SLC2A3 CYP4F3 TPK1 RIOK2 MTMR3 PIP4K2A B3GNT4 CHAC1 GLTP HS3ST2 PSPH GCDH PCBP1 RAPGEF4 PLCG1 PWP2 CDX2 NT5M PUS1 ALG13 MTM1 PRKCD STT3A PPARD DHCR24 NUP98 ASPA MVK IP6K1 PPWD1 HBS1L POLR2C BCKDHA PITPNM3 ATP6V0E1 CD44 ALG6 COQ2 PDE3B PYCR1 B3GALT4 PDE8A NAT2 CSF2RB CNDP2 PIGT ECI1 PIK3R5 SLC22A5 PIGZ TST CSPG5 HADHB LTA4H SNRPB2 CHERP DCPS ADCY2 SLC37A1 GALNT10 RPL29 SLC6A7 TUSC3 SLC25A15 DPM3 CHSY1 B4GALT6 DDX1 DGKG TPH1 DNMT3B PDE6D NUP107 DDX46 CPTP GCNT1 BGN LCT SUCLA2 PRKAR2B UTP3 MED12 LSM6 RPS7 HSD17B4 POLR2B RPP14 DNMT1 SCD GNPAT HMOX1 PTGES2 PFKFB2 MORC2 SDHB THOC2 HADHA ZRSR2 CYP2B6 ATP6V1F GMPS PMM1 PLCH2 NR3C1 COX8A ASAH1 CLNS1A STS LBR METTL3 ACHE EXOC3 PPOX RPP40 MLYCD MTMR2 TSC2 SMOX SENP3 NME6 COXFA4L2 GAPDH FASN CA14 NMNAT2 PPP1R3C PLOD1 CACNA1E ENTPD2 PPP2CB FUS LFNG TSC1 ADO HPD MLXIPL PDE7B AMPD1 B3GNT2 PRPF31 UBC HSD11B2 RRAGB SNAP25 MTERF4 ST3GAL1 PQBP1 CBS THSD4 SDS POMGNT1 SORD ELOVL2 GTF2H4 CPNE7 GLE1 COX7A2L COASY WTAP RXRB GNE PPP1CA SMG5 CRHR2 SYT5 MTRR MLX MAT2A SAT1 PRCC STARD5 POLR1C RPS11 GALNT11 ADA RBP1 CDS2 PLA2R1 GEMIN6 PGM3 HNRNPA1 ABCB11 PRKACB PSMD11 PPP1CB PAFAH2 GNA11 PSAP SF3B4 GNG7 DPM2 SMNDC1 POLA1 NDUFV2 ACAA2 PSME1 OSGEP SLC5A6 OAZ2 TXNL4A CYP27B1 ALG12 CTRC DEGS1 SF3A3 DLD PSME3 NNT RPP38 KL ACSF2 B4GALT4 COX11 CYP2D6 CD38 AKR1C4 PLCG2 HNRNPA3 PSMC2 AIMP2 YWHAE PSMB4 PTS EXOC5 COX7A2 AKR1D1 NME4 SRSF1 MAT1A RORA NPL RPL36AL DGKZ PLEKHA2 PFKFB1 RPL39 LSM3 HDAC2 CA5A GPX2 CNOT8 CPSF1 POLE3 MTMR7 INSIG2 CMAS EXOSC8 NSUN6 CYP26A1 PDE5A MUC4 ACSM1 OCA2 DDHD2 PNPLA2 ORMDL2 WBP11 ENPP1 NDST1 PI4KA PDHA1 MTR TYW1 DNAJC8 CBR3 GNG4 SRRM2 LSS PLCB4 AMACR ST3GAL6 GFPT2 POLE2 NDUFB3 RXRA ATIC HK1 GLP1R RPS27 MED13 IPPK PHKA2 RPL27 PRKAG1 ACOT13 HS3ST3A1 IMPA1 LRP8 FPGS ACSS3 CD2BP2 NUP205 ATP6V1E1 PLEKHA1 DGKE ARSB DHX15 DHRS3 ECHS1 MPO THBS1 PLIN1 ACP2 SEMA5A CBR1 PGAP1 DDC CSGALNACT1 SEC24A GPLD1 LSM2 WBP4 CSNK1G2 MED15 RCE1 NUP62 DPYD THADA TM7SF2 NDUFS1 PGS1 SACM1L PNP C1GALT1 CCDC59 THUMPD1 MCCC1 RPN2 PCYT2 UTP14A ME3 CEMIP SLC30A5 GALNT6 GEMIN4 PLCH1 ISG20L2 HPGDS PPP2R5D KLF4 IGF1 XYLB CDK8 CAMKMT POLR1E SQLE CPNE3 SLC45A2 LCMT2 ACE RPL37 SNW1 SLC25A20 LTC4S NOP14 GSPT2 CACNB2 GPS2 BSG UQCRQ PNPLA4 NDUFA1 THOC5 CTH MGAM CYC1 EXOSC4 CALM1 ADRA2A HAGH MAN1A2 PSMD14 SNRNP70 KMO MPHOSPH10 UGP2 SYNJ1 NPAS2 MAPK11 PPP2R1B B4GALT1 POLR1F UAP1L1 TRMU GANAB SETD3 TSR1 CNOT7 SLC26A1 MTMR4 PPIH ACAD10 PCCB PTGS1 PIK3C3 TRMT112 PRPS1 MAN2B1 MTAP SRRT ENPP4 PRKD3 GPC3 CFP TPMT PGLS L2HGDH HYAL2 CP PSMD13 ITPK1 PRKAR1B SLC25A32 SIRT3 ADAMTS12 ITPA ADAMTS3 ARF3 GFUS GUK1 ST8SIA1 SLC27A2 NCBP2 CLP1 MED23 CA4 MED1 LAMTOR2 SNRPD2 DDIT4 CSTF3 DAO POLR2E STK11 EDC4 VAMP2 PLD3 PAOX PELP1 DIO2 ELOVL4 BMX RRP1 DGKQ CYP2C8 MTHFR FHL2 MTMR12 PSMC6 SNRNP35 PDE8B APRT AK2 CH25H TALDO1 CHST12 POLR2H POMC MOCS3 IDH1 AGPAT1 CPT2 CA2 C1D AMPD2 NOL9 GNG3 CAV1 NDUFS7 ZFP36L1 POM121 DPP4 FIG4 HSD17B6 PTGIS STAR PPA2 COQ7 PRMT5 PRPF4 UAP1 KHK PFKFB4 CHPF NOP2 HSD17B7 CPB1 IGF2BP3 MGAT1 SETD2 IDUA RENBP ST8SIA4 BLVRA HYAL3 RPL10A BDH2 INPP5B PCF11 FABP5 CMPK1 GCHFR RPIA SURF1 PFKL FTSJ3 SMS MAPKAPK2 HNRNPC ACADS CA5B DHX9 DIMT1 PHGDH HYI CHST10 ADCY10 PAPSS1 SLC30A6 TFB1M CACNA1A GMPPA TNPO1 GLCE AMT ABCC1 ANPEP GTF2H3 EIF4B FUT2 P2RY2 DGAT1 LYPLA1 LPL NQO1 NDUFB5 RPLP1 PABPC1 GLIPR1 NFYC PLOD3 RPL18 NDUFA5 COQ6 CA12 VAPB SRSF10 SREBF2 DHFR ASS1 HLCS PAFAH1B2 MTMR14 ACBD4 HMBS PAPOLA RNGTT CKAP4 NOTCH3 RPS16 BCAT2 XDH SLC6A8 MTHFD2L VCAN RPS18 PDP1 CYP26B1 ALOXE3 SF3A1 POLD4 GNS PITPNM1 NSDHL SETD1A CHST4 DSE ATP6V0A1 UROD GGT5 HCCS NUDT11 SLC25A11 BCAN DCXR LAP3 PAPSS2 ALDH3A2 LCAT PSMD6 XPOT APOBEC3B AGPAT5 DPYS ABCA1 SREBF1 BUD31 PTEN ALG5 SAR1B SEC24B ABAT BPNT1 UMPS GCH1 SRRM1 LGMN COX7A1 PLOD2 SERINC5 SLC10A2 ABHD5 ITPKA PIP5K1A NPR2 CA6 RGL1 GTPBP3 TK2 CHST7 WDR18 TBL1XR1 PARP16 MAT2B TCF7L2 NUDT21 GPX3 ALG8 HILPDA PLA2G12A PMVK FIP1L1 LPCAT4 DHX16 GNG11 MBTPS2 NIT2 SF3B5 G6PD COX5A POLD1 NDUFS3 NME3 LAS1L XYLT1 SLC37A4 SMAD2 RAPGEF3 POFUT2 MED31 PIK3C2B GPC1 RRP9 ALDH2 DDX42 BCAS2 MED24 AKR1A1 SMPD1 CHST15 INPP4A PRKACA PIGB HNMT SF3B2 ADRA2C TDO2 TAS2R4 GAPDHS ZMAT5 PIK3CB PDK3 ATP6V0E2 HGD RPL22 ETNK2 NHP2 MDH1 LIPA GGCX PDE6A RFNG TCN2 UTP20 FDPS AGPAT3 RPS15A PSMC1 PPP2R1A NME1 CSNK2A1 AGMAT FLAD1 PAFAH1B1 AQR TSPO TKTL1 SDHC CSTF1 ADH5 CDC5L FOXO1 AMD1 CTSH TAS2R9 ATP12A CTSG ADAR DHRS7B MFNG ALDH3A1 B4GAT1 CA8 POLR2K SLC35D1 AKR7A2 GGPS1 PPARG SHMT1 GLA ADIPOR2 TYMP LRP2 HAS1 CTSA ARNT CYB5A ACO2 ADAMTSL3 CSNK2A2 CANT1 PIGO ST3GAL4 BYSL ABHD4 PLA2G1B CDC40 LPIN1 SRSF6 FAR2 SFTPB SHPK B3GALNT1 RPL10L POLR2G OSBPL7 NT5C2 ADIPOR1 TRIB3 TNFSF13 INPPL1 CYP1B1 LRPPRC SLC44A1 MME ITPKC ENPP3 URM1 SUGP1 TAS2R14 PRDX2 AIMP1 ADAMTSL2 RPL9 TNFAIP8 MGST3 PHKG1 CTPS2 HK3 CNOT2 HKDC1 RRM2 DAD1 CDIPT OGN SF3B3 DAG1 HS3ST3B1 TK1 SRSF4 PTGDS NDUFB8 POMT1 CAT IMPDH2 ALOX15B ADCY3 POP1 RPS9 AKR1B1 SEC24D NDUFV1 COX15 CA9 ZFP36 AACS DPEP1 ENOSF1 OXCT1 TPO PIGH RGN POLR2D APIP PPIP5K1 ENO1 TNRC6B NUP153 TRMT5 NUDT4 TRMT61B CRAT ANP32A MMADHC GAMT TSLIG2 CYP3A5 NDUFC1 FABP4 ADAMTS8 BST1 SNRPG TKT MTMR10 SETDB1 EPHX1 NDUFB7 NUDT13 SLC17A5 TPI1 SLC2A1 NUP37 NDUFA13 DGKD PEX11A EP300 ATP6V0A4 RETN INPP1 CACNA2D2 EXOC1 HMGCS1 CHTOP INPP5K TYMS SRD5A3 COQ9 MTMR6 CPNE6 PAFAH1B3 HSPB1 FTCD PCYT1B SERINC2 LPGAT1 RPS12 LPCAT1 GPX1 MTHFD1 RPL19 LIPG THTPA EXT1 ABCA3 KIF5C RBKS HNRNPL NAT1 UPF3B GATA6 ACOX1 OSBPL9 ALDH7A1 CYP7A1 FKRP DDAH2 NUP50 POLA2 ABCG2 TMLHE DECR1 MANBA COX10 MGAT5 ACOT11 PRIM2 TECR KIF5B SDC2 PGD GLB1L OSBPL2 PSMD1 HSP90AA1 INHBA PAICS PDK4 PRKAB2 ETNK1 NCOR2 TPR GRM2 SLC22A13 PRKAB1 PSMB6 MIF FBL AHCYL2 MED8 AUH GYS1 NDST2 CCNH GALC B4GALT3 PPARA ALDH1A2 AZIN1 GSTM4 DPM1 INHBE TSEN34 DLAT ARG2 MTMR1 SERINC1 MID1IP1 GCSH NCOA1 PCCA SYF2 PLCE1 TP63 RPL11 CLOCK NPR1 MAN2A1 SLC23A2 UQCRC1 COMT IDO1 PRSS3 SEH1L POLR3G PRPF19 SDHA ALOX5AP GPC5 MUC13 XAB2 CYP4F11 LDLR CRYL1 AKT3 EIF4E ABCC5 ADAMTS9 CKB LDHA EPHX2 IDH3A PCK2 GFPT1 CPT1A PRDM2 PLA2G6 POP5 ATP6V0D1 GOT1 GNB5 TAS2R3 ST6GALNAC4 SF3B1 POLR2F KIF5A MSMO1 PIGN HMMR GH1 PDHB ALDH4A1 IDH3G CROT SNUPN PHKA1 NOC4L CSAD COXFA4 CNOT1 PLBD1 MOCOS DUOX1 NAALAD2 SNRPE MUC1 MED22 GGH SNRPD1 NDUFB6 GALNT14 OAT ITPR1 CDK7 A4GALT PLA2G7 IMP3 ISYNA1 SESN1 ASH1L CTNNBL1 MTOR CASR PCBD1 SRR ENOPH1 PYGM AGPAT2 SHMT2 ATP6V1D UPF1 NADSYN1 GNG5 NDUFA9 RNLS MED13L DIO1 YWHAQ INPP5E SMARCD3 ALOX12B RDH16 KYNU SUPT5H FUT1 THRAP3 GEMIN7 ENPP2 PSMD12 ALOX5 CERS4 SERINC3 POLR2J PDK1 POLR3C IMP4 ELAC2 SFTPD GALNT1 GPX4 FHIT AOX1 YWHAZ AGL HEPH MCCC2 OCRL RPE POLD2 RPS17 CHST2 ALAS1 BCKDHB ADPGK SRSF11 POLR2A ELOVL6 FUT3 SKIC8 ABCD4 FPGT CYP39A1 PIK3C2A PSMB9 PRKAR1A SEC23A MED28 NDUFAB1 RPS15 RUFY1 NFS1 PRPF8 GSPT1 EPM2A FUCA1 COX7B PUS3 UPF3A NUP85 PSMF1 PIPOX YBX1 GSTM1 SLC25A1 GUCY2C AKT2 PAX6 GTF2H1 SLC9A1 PLEKHA5 DHX38 PLCD1 CREBBP MDH2 TIAM2 ALDH18A1 RBM5 MAN2C1 AANAT SLC22A1 GUCY2D LAGE3 CERK HSD17B11 GATM IDI1 PPP2R2A RANBP2 MED18 PRKACG MAN1C1 GCNT2 DERA RPS19 HK2 DPEP2 PON3 PGK1 CDKAL1 MED17 AAAS WDR46 ALAD ST6GALNAC2 HEXB PLEKHA4 RRP7A ABHD3 LSM7 DDO CPOX SBF1 FMO1 TXN LIPT1 SAMHD1 PRIM1 SLC33A1 GALE EXOSC5 ADK RPLP2 ACSL4 NUP210 CYB5R1 LDHB PRPF40A GSTM2 TXN2 LRP10 UQCRB ALPL TSEN2 NNMT MGAT3 G6PC3 CSGALNACT2 GM2A HNRNPM AMPD3 ATP6AP2 PMM2 HSD17B10 FAU DDX49 SDHD GRM7 PLA2G4C SP1 ST8SIA5 ACSM5 RPS29 HGSNAT TBL1X SNRPA RPS3 CHKA GCNT3 PRPF6 ADAMTS13 KDSR PRPS2 HS6ST1 GGCT EXOC2 IGF2BP2 PDCD11 HIBCH P4HA1 ACAA1 RPL36 CDK19 GOT2 PDE6B TEX10 SLC27A5 HSD11B1 RPS25 GCLC ACACB GTF2F2 HMOX2 CNOT4 H6PD PPP2CA SEC11A RPS4Y1 MTO1 CHPT1 ATP6V1G2 GCKR PEMT CYP4F2 ALDH1A1 DDAH1 MAPK14 AOC2 LHPP NOL6 PRKD1 GLUL GNMT GNA14 FCF1 MECR ATP6V0C DCTD EZH2 ACP1 PLD1 KCNS3 GLRX RPP25 CD320 RBM17 GPC4 HSD17B1 FUT8 G0S2 FABP3 PDSS2 SNRPC PNPLA3 FOLH1 PIP5K1C MPST PSMD5 SYMPK COX6C IMPA2 PITPNB HNRNPU PIP4K2C DNMT3A EXOSC9 PPARGC1A NUP54 OGDH AASDHPPT GPAA1 SUV39H2 C1GALT1C1 HEATR1 COQ3 MTF1 SDC3 UBIAD1 AKR7A3 BMS1 MGAT2 HSD17B12 MED25 SETMAR CSTF2 EDC3 DIS3 SKIC2 ALDH1B1 NOSIP ST3GAL2 CYP2R1 VKORC1 SLC27A3 SOAT1 DGKI FDXR SPCS1 PTGES3 HDAC3 CPB2 UGDH NUDT2 FOLR2 MGLL NME7 GZMH PPT1 DHDDS HSD17B3 PGP AKT1 THOC7 ST6GAL1 GUCY1A2 RPS23 SPR NEU3 GPI CNOT6 PFKM DDX23 PAIP1 PSMA4 VNN1 HNRNPR MOCS2 KRR1 MED27 PDE3A MBOAT7 EXOC7 ABCD1 NFYB HYAL1 NOTCH1 PNO1 GNAS INHBB GNAI1 SNRNP25 PSMB10 SLCO2B1 CSNK1E LRP12 ADCY7 PSMA5 GNAI2 SPTLC3 RNPS1 AHCYL1 ABCB1 PDE1C ATP6V1C1 BTD PSMC4 RPL26L1 TRIT1 POP4 MGST2 GLUD1 GLDC WDR4 METTL1 PDK2 RAP1A CYB5R4 NCOA3 DDX39A SGPL1 HDAC1 VNN2 PDXK PLA1A GTF2H5 MED9 U2AF2 UQCRFS1 SETD1B RPL23A RPL14 HADH ENGASE NFYA AKAP5 ACOT9 MED4 PSMA3 NDUFB11 UXS1 RPS24 FOXO3 ASRGL1 GRM4 GLS2 FUT4 SEPHS2 LSM8 GNB1 PRKAG2 ADARB1 PSMB5 WDR3 FA2H DDX6 DCTPP1 GK GUSB HS2ST1 RAN ST3GAL5 TRMT61A ACYP1 INPP5D ALDH1A3 APOA1 U2AF1 RBM22 GPD1 IQGAP1 SEPHS1 SMPD3 EZH1 POLR2L RPL39L FUT6 POFUT1 ITPKB PLCB3 RPS6 PIGC NDUFB1 ADAMTS1 EXOSC10 APOE UCKL1 CYP2E1 ASNS PIGP CRNKL1 TP53 TXNRD2 SMAD3 BPNT2 UBA52 EMG1 GAA MINPP1 PIK3R3 HPSE CD36 PSMB2 ENTPD1 SLC22A3 CYP24A1 NDUFS4 BLVRB ESYT1 ZNF473 LPIN2 B4GALT7 PIGL PCYT1A COX6A1 ACAT1 PXMP2 SNRPD3 PNRC2 CACNA1D RIOK3 STARD7 SEC13 ADAMTS2 PSMD10 PRKD2 ENO2 EBP ACSBG1 LMCD1 HAAO PTGS2 WDR43 SLC34A1 PI4KB DCP2 EHHADH SMG9 FBP1 PYGB NUP160 RBM28 ACP6 POLE GABBR1 PNPLA6 PCYOX1 LIPE TAS2R10 GALT ANGPTL4 ALAS2 SLC19A2 RAB27A NAGLU HNRNPD RPLP0 CYP46A1 GPKOW DHTKD1 PARP8 ITPR2 NUP214 RPS27A RNMT NEU1 ITPR3 STX1A KPNB1 KHSRP DHRS9 SECISBP2 INPP4B NCOR1 PLA2G2D SPCS2 EHMT2 UCN SEC24C RDH11 SLC5A5 TGS1 RAE1 PSMA2 RRAGA AHCY HNRNPF RPL15 PRPS1L1 APOBEC2 SNRNP40 SLC6A11 ATP6V1A WASL TBL3 PLA2G15 AKR1C3 ACADVL OXCT2 THOC1 CSTF2T PIKFYVE RPL7 POLR3B ACSL5 CPNE1 CHST3 ARG1 NDUFB4 RPN1 RPL41 ACAD8 RPL38 SPTSSA DGKH PSMB1 GART POGLUT1 DDX21 NDST3 DCK AGA RAB5A PANK3 RPS2 B3GAT3 PSMD9 RPL35 PPCS ASL PLCB1 SLC16A8 RHEB PUF60 PLA2G4A PLCB2 EXT2 EXTL1 CYP2C18 ACOT7 GALNT2 SLC25A44 NDUFA6 SUCLG1 PLIN2 NDUFA8 BCAT1 GYS2 GRHPR RPL3L POP7 MPI MTHFD2 CACNA1C AKR1C1 CTNNB1 LYPLA2 PLIN3 GALNS BMAL1 RPS21 RPS10 B4GALNT1 ATXN3 NUP155 PON2 CAD UPB1 NUP43 AASS RPL6 DCT EXOSC2 FKTN EXTL2 SLC35D2 CSNK1D PIK3R2 EIF4A3 COX4I1 IDH2 PDPR NCOA6 CYSLTR2 AK1 MED20 SNRPF MGAT4B MBTPS1 NOTCH2 INPP5A ATP6AP1 PSMC3 CMA1 SF1 GMDS PSMD8 FADS2 NUDT9 HSPG2 MGAT4A TNFRSF21 DHCR7 NDUFA2 SRD5A1 HAS2 MED6 YWHAH ELAVL1 SULT2B1 NUP88 QPRT ALDH5A1 CPSF7 GSTM3 TRMT1 PTGES HNRNPK VAC14 DTYMK PDE1B NSD1 GLUD2 ERCC2 RPS28 GPT PPIE TAS2R8 HNRNPH1 GDE1 MPHOSPH6 ALOX12 RPL12 PIGG DCAF13 SNRPA1 MAN2B2 TACO1 GSTP1 UGT2B17 SLC26A2 HNRNPA0 DOLPP1 GEMIN8 PPCDC GDPD5 PTDSS2 CHST5 MAN1B1 SLC25A17 MUC6 TBXAS1 LMBRD1 UPP1 DDOST CPSF4 EXOSC1 NADK FMO2 MED14 CRYM SLC25A21 UPF2 MED7 AHR RPS14 PANK2 AK4 CKM MMACHC NAGK PIK3CG GPHN ACOT8 FDFT1 QTRT1 SGMS1 SUCLG2 QDPR ALG3 PHKG2 SUOX SCD5 EEF1E1 VAPA PCBP2 CYB5R2 PSMD3 SDC4 ACSL3 ALDH6A1 FUT5 CTSD DBT HPRT1 ETHE1 PES1 DNM2 LUM CDO1 SLC25A12 ENTPD6 COX5B PARP4 TTPA LPCAT3 YWHAB ACOX2 RPL31 PPIP5K2 P4HA2 RBP4 RPP30 ABCC3 ALB FDX1 TXNRD1 THBS2 NXF1 TPRKB GSTK1 B4GALT2 HSD17B14 THG1L PIGQ ECI2 STARD3 MARCKSL1 PTBP1 TRMT11 POMT2 FMO3 PUS7 SRSF5 SET NOL11 ALDOC GALK1 NDUFB2 SGPP1 ATP6V1G1 ATP6V1B2 ABCB4 SUV39H1 WDR12 XPO1 PIP5K1B RPL30 ALG9 CHRM3 CYB5R3 LSM1 CES1 BAAT CNOT3 PDE1A

Column: 12885_2025_15272_MOESM3_ESM.xlsx-Supplemental_Table_1-Metabolism-related_266_genes_in_Lightcyan_module
Genes (266): NOS3 PNPLA6 DEGS1 HK3 MID1IP1 SMARCD3 ITPKC KLF4 HPD P2RY2 PRKCD ATP6V0D1 VCAN IDH3G SLC25A44 PDE8A SPR LYPLA2 PLB1 PLD3 ABCD1 NADK MLX NDUFS7 DPEP2 GBA1 SLC6A12 SUCLG2 SDHB DGAT1 TKT FFAR4 CYP1B1 LPCAT1 ALDH3A2 HPSE SOAT1 GNAI2 ALOX5 MTMR14 LIPA GNG12 ACP2 PDE4A NDST1 UAP1L1 TBL1X NAGK GSR GCHFR HK1 PCBP1 SAT2 ALDH3B1 GNB1 PLA2G15 FUCA1 SDC3 PSAP LMBRD1 ATP6AP2 SBF2 TK2 MGAT1 PPARGC1B PLD2 IPMK MAN2B1 ASAH1 ADAMTSL4 GNPDA1 ACER3 SLC35D2 PLOD1 FUCA2 GNS PFKFB4 ENTPD1 TSPO GABBR1 ATP6V1B2 SAMHD1 PKM PAPSS2 ADAMTS2 LAMTOR4 POLR2J SLC16A3 TNFSF13 MAN2B2 SETD7 GALNS PLCB3 GGT1 ACOT9 NUDT16 ADCY7 G6PD MFSD2A ATP6V1F CTSA NOP10 MTF1 RENBP CD36 PMM1 DUS2 PSMB10 PPARD GPX1 PLBD1 UPF1 PRKCA SEC11A POLE4 IMPDH1 IQGAP1 AMDHD1 SRD5A1 CTSH PIK3CG EXT1 CYP27A1 ANPEP CYB5R2 ITPK1 GCNT2 ASL RRAGC DNM2 PLAAT3 FOLR2 B3GALT4 CHST15 FAR1 NOTCH2 PITPNM1 NEU1 RGL1 GSTK1 SLC37A2 NCOR2 ALDOA MTHFS LTA4H SLCO2B1 CYP19A1 KMO HEXB SLC27A1 GLTP ST8SIA4 PANK2 OGDH EXTL3 GNG5 FBP1 PDXK YWHAH COLGALT1 CFP OAZ1 KYNU ESRRA SERINC2 ST6GALNAC3 PRKAG2 RXRA RAP1A CHST2 DPYD SGMS2 PRKACA ATP6V0A1 TCN2 NAGA LSM10 PDE1B INPPL1 SLC17A5 GAA ATP6V1E1 NDUFA1 MAN1C1 PPARGC1A SGSH LGMN CALM1 ACAA1 PLCB2 ADORA2B AGPAT3 GNG10 GM2A CTSD PPP1CA TPK1 GNB2 BST1 GNGT2 YWHAB SGPL1 PLA2G7 ACSS2 AGPAT2 GLRX CES1 BMAL1 YWHAZ ST3GAL5 ME1 STS VDR LRP1 GMPPA ARSB ACSL1 CSF2RA GLB1 TCF7L2 ATP6V0E1 MTHFR LPGAT1 SMPD1 TYMP ABAT PRKAR2A SLC46A1 TCIRG1 ALDH2 POLD4 CYB5R1 DHRS9 SLC27A3 GUSB PLOD3 PNPLA2 HCCS BCKDK NOTCH4 ZRSR2 CHP1 PGAM4 NPL PRDX5 BLVRA LFNG AGO4 CTSZ ACSL4 NCOA2 PGAM1 ABCC3 ACOX2 MYO5A PDK4 HMOX1 PGD SURF1 TBXAS1 PPT1 PLA1A ATP6V0B PIK3CD HNMT INPP4A

Column: 12885_2025_15272_MOESM3_ESM.xlsx-Supplemental_Table_1-Sphingolipid_metabolism_signaling_276_genes_MSigDB
Genes (289): VAPA ALDH3B1 GALC ST6GALNAC5 ST6GALNAC6 ABCB1 ALOXE3 KIT PLA2G15 ABCA2 B3GALNT1 TEX2 SMPD4 SGMS2 GM2A PIK3CB GLB1L2 E2F1 S1PR4 ELOVL1 CHPT1 PSAPL1 ELOVL5 ELOVL2 ETNK1 NFKB1 PIK3CG PRKCA ASAH2B TECR GLTPD2 RTN4R VAPB CERK FUT5 MCOLN1 ESYT3 ETNK2 GLA SPTLC1 ORMDL1 SPTSSA B4GALT1 VDAC1 CD300LF PLEKHA8 SGMS1 CERS6 S1PR3 LYN ARSH B4GALT6 PPM1L CERT1 ORMDL3 LARGE1 PRKAA1 SELP SGPL1 PNPLA1 PLPP2 ST3GAL2 ATP10A BAX NAGLU B3GNT5 B3GNT4 IL2 CCN1 ARSJ SIRT3 PLCB1 GLB1 ST6GALNAC3 S1PR2 GBA3 PRKD1 ASAH1 ESYT1 LAPTM4B ZPBP2 SMPDL3B ARSL ST8SIA4 PLPPR4 PLPPR3 ATP10B B3GALT5 ST3GAL1 DEGS2 SUMF1 ARSG KDSR MAPK1 CEL B4GALT4 SMPD3 FUT2 B3GNT3 TERT SMPD2 GALNT1 ST3GAL4 PCYT1B B4GAT1 CHKB CERKL ABCA8 ST3GAL5 PPP2CA SPTSSB C20orf173 P2RX1 LIPA PPP2R1A CREM PPP1CA RAC1 ABCC1 ST8SIA1 SERINC1 SPHK1 ARSB HACD3 HACD1 LAMA1 ST3GAL3 CDKN1A PITPNB SFTPB PRKD3 PHB2 DEGS1 FUT7 CYP4F22 SAMD8 ARSA HEXB PLPPR5 GCNT2 IGF1R ACER3 RTN4 PLD1 A4GALT PLA2G6 CERS5 ELOVL3 FUT4 EPDR1 ATP10D ACER1 NEU3 MTOR NPC1 ALDH3A2 PEMT CEPT1 ST3GAL6 RPP38 ACER2 SPNS2 UGCG AGK ITGB8 HACD2 S1PR1 NPC2 TLCD3B MAP1LC3B OSBP FUT9 B4GALNT1 SCARB2 LCT LPAR2 CPTP SGPP1 ESYT2 AKT1 PLTP NSMAF PTDSS1 NEU1 CDK2 CERS2 M6PR ALDH3B2 GBA2 NAAA FA2H HEXA ST8SIA2 PLA2G4A LPAR3 NEU4 CLN8 SPTLC2 PCYT2 HIF1A ELOVL7 CHKA SGPP2 TH B4GALT3 MAG VPS54 NAGA ELOVL6 PPT1 FUT1 B3GALT4 CTSA HTRA2 VDAC2 GPR6 ABCA12 SUMF2 TSC1 TM9SF2 GLB1L3 RB1 B4GALT5 PRKCB PRKCD ST8SIA5 FADS3 ASAH2 FUT6 ST8SIA3 B3GALT1 PCYT1A PLPPR1 TRAF2 HACD4 S1PR5 PLPP3 CLIP3 SLC33A1 ARV1 GLB1L LPAR1 MFSD2B UGT8 GBGT1 ELOVL4 B3GALT2 ALOX12B CLN6 PLPP1 NEU2 SMPD1 SMPDL3A B4GALT2 PTDSS2 GLTP PRKD2 STS PISD ABCA1 EZR ARSF ARSK MTTP B3GNT2 ST6GALNAC4 ARSI ST8SIA6 LPAR5 CERS4 P2RX7 SELL SPHK2 ORMDL2 ABCB4 PSAP KLF14 ENPP7 FUT3 ARSD ENPP2 GAL3ST1 CDK4 CSNK1G2 CERS3 SPTLC3 CERS1 ABO PIK3CA

Column: 12885_2025_15272_MOESM3_ESM.xlsx-Supplemental_Table_1-List_of_Mitochondrial_Genes_Used_for_QC
Genes (13): MT-ND4 MT-CO3 MT-ND4L MT-ND6 MT-ATP8 MT-CO1 MT-ND2 MT-ATP6 MT-CYB MT-CO2 MT-ND1 MT-ND5 MT-ND3

Column: 12885_2025_15272_MOESM3_ESM.xlsx-Supplemental_Table_3-features
Genes (14): PHGDH CA3 STAR HK2 MBTPS1 GALNT12 MANBA ACSL3 NDST1 ALDOC AGPAT4 PPIP5K2 DPM1 DDIT4
